Paper: PMC3045008
Source: Rummagene, which extracts columns of genes from supplementary tables. Genes are given as human symbols even where the study used another organism, and not in the table's order.

Column: supp_M110.201236_Table_SII.xls-Sheet1-Unnamed_0
Caption: Supplemental Data
Genes (59): SF3B6 UBASH3A CBL STAM CPSF6 ARHGEF7 SUPT5H DBNL VAV1 NUDT21 LCP2 SNRPD1 LAT MAP4K1 GRAP2 HNRNPK ABRAXAS2 ARHGAP27 BABAM1 SNRPE SYK SF3B1 ITK ARAP2 SART3 WRNIP1 HBS1L DDX17 CD5 ELMO1 EWSR1 BABAM2 SF3B2 CPSF7 VAV3 VPS13C SNRPD2 VCP PHF5A EPS15L1 SF3B3 TJP2 SNRPA1 ARAP1 BRCC3 UBAP2L BCR GIT1 UBASH3B ZAP70 HGS DOCK4 HECTD1 ARHGEF6 SF3B5 THEMIS GNB2 DOCK2 ANP32E

Column: supp_M110.201236_Table_SII.xls-Sheet1-time0
Caption: Supplemental Data
Genes (72): THEMIS BCR DOCK2 SNRPA1 NUDT21 SF3B2 SART3 YWHAE UBAP2L MAP4K1 HNRNPK SNRPD1 BRCC3 SF3B5 UBASH3A WRNIP1 SUPT5H YWHAG YWHAQ SF3B3 SNRPE SF3B6 BABAM1 HECTD1 ARAP1 UBASH3B PIK3C2B SF3B1 GRAP2 EPS15L1 SYK CBL ITK ARAP2 CPSF7 ANP32E CD5 PIK3R1 DOCK4 ITSN2 VAV3 DDX17 VPS13C SNRPD2 LCP2 HBS1L KHDRBS1 HCLS1 VCP VAV1 ARHGEF7 DBNL BABAM2 CPSF6 EWSR1 ARHGEF6 ACTN4 LRBA GNB2 ZAP70 CLTC HGS PTPN6 ARHGAP27 LAT PRKCD PHF5A TJP2 GIT1 ABRAXAS2 STAM ELMO1

Column: supp_M110.201236_Table_SI.xls-Sheet1-Unnamed_0
Caption: Supplemental Data
Genes (60): HECTD1 SF3B1 ARHGEF7 HBS1L ARAP2 VAV3 MAP4K1 LCP2 UBASH3A CPSF7 SYK DBNL ELMO1 CD5 NUDT21 DDX17 SART3 STAM ABRAXAS2 BABAM2 SNRPE ARHGEF6 THEMIS ARAP1 SNRPD2 LAT SF3B6 TJP2 ITK UBAP2L EWSR1 DOCK2 SF3B5 WRNIP1 PHF5A BCR SNRPA1 SF3B2 VAV1 GNB2 CBL HNRNPK ZAP70 SNRPD1 SF3B3 CPSF6 BABAM1 HGS ARHGAP27 PTPN6 VPS13C GIT1 SUPT5H BRCC3 DOCK4 UBASH3B EPS15L1 GRAP2 ANP32E VCP

Column: supp_M110.201236_Table_SI.xls-Sheet1-Unnamed_1
Caption: Supplemental Data
Genes (75): DOCK4 BCR CD3D ANP32E VCP PIK3C2B TJP2 ITK THEMIS HGS GNB2 PTPN6 SF3B2 PHF5A GRAP2 UBASH3A BABAM2 SNRPD1 CPSF7 WRNIP1 DDX17 LCP2 ARHGAP27 SART3 SF3B5 YWHAE UBASH3B UBAP2L CD3G DBNL STAM HBS1L MAP4K1 VPS13C ABRAXAS2 ELMO1 ITSN2 SF3B1 LRBA HCLS1 ARHGEF6 SUPT5H ARAP1 ARAP2 BABAM1 NUDT21 DOCK2 EWSR1 VAV3 BRCC3 HNRNPK SYK CD5 EPS15L1 CPSF6 CD247 PRKCD ARHGEF7 KHDRBS1 SNRPA1 SNRPE VAV1 HECTD1 SF3B3 LAT GIT1 SNRPD2 ZAP70 ACTN4 CBL YWHAQ CLTC YWHAG PIK3R1 SF3B6

Column: supp_M110.201236_Table_SIII.xls-Sheet1-Unnamed_1
Caption: Supplemental Data
Genes (14): GRAP2 ITSN2 MAPK1 CD5 LAT SYK HCLS1 PTPN6 ARAP1 LCK ITK ZAP70 MAPK3 PAG1
